Paper: PMC9313381
Gene lists read by software from the paper's tables and supplementary files (Rummagene). Names were converted to human gene symbols, whatever the organism studied; row order is not kept.

Column: biomedicines-10-01712.nxml--Protein_Chain
Caption: during various diseases. Some of the significant effects of Fg/fibrin are summarized in Table (**Table 1**)  Effects of fibrinogen/fibrin, fibrinogen chains, and fibrinogen-like proteins 1 and 2 during various diseasesFgFg and D-dimerFGA precursor proteinFGAFGBFGGFGL1FGL2FpB
Genes (5): FGL1 FGG FGL2 FGA FGB
